Paper: PMC2988445
Source: Rummagene, which extracts columns of genes from supplementary tables. Genes are given as human symbols even where the study used another organism, and not in the table's order.

Column: gm196.nxml--Gene_symbol
Caption: variants of candidate genes are assessed in samples of endometriosis cases and controls. Table **1**  Commonly reported endometriosis candidate genes from association studiesGSTM1GSTT1NAT2AHRRESR1PRCYP17A1CYP19A1CYP1A1HSD17B1TNFAIL-6IL-10VEGFAICAM1GALTTP53HLA-DRB1
Genes (17): ESR1, VEGFA, ICAM1, IL6, CYP17A1, TNF, CYP1A1, NAT2, HSD17B1, GALT, HLA-DRB1, GSTM1, TP53, CYP19A1, AHRR, GSTT1, IL10
